Source: Rummagene, which extracts columns of genes from supplementary tables. Genes are given as human symbols even where the study used another organism, and not in the table's order.

Genes (6): CCAR2, CRY2, PER3, PER1, PER2, CRY1
Column: 41467_2025_65854_MOESM1_ESM.pdf-1-Control_sequence

Paper: PMC12669580
